Gene lists read by software from the paper's tables and supplementary files (Rummagene). Names were converted to human gene symbols, whatever the organism studied; row order is not kept.

Genes (6): CCL21, CCL4, CCR5, GAPDH, IFNA1, MADCAM1
Column: pone.0097767.s003.docx-0-Gene
Caption: efficiency and compared to the efficiency of the GAPDH reaction. Primers are listed in **Table S1**  List of primers used for the Sybr Green qPCR measuring the expression of the corresponding genes. (DOCX)  Click here for additional data file

Paper: PMC4022654
